Paper: PMC10959978 (part 1 of 2)
Source: Rummagene, which extracts columns of genes from supplementary tables. Genes are given as human symbols even where the study used another organism, and not in the table's order.

Column: 41598_2024_56412_MOESM5_ESM.xlsx-Sheet1-Unnamed_2
Genes (1035): AAGAB, AAK1, AATF, ABCA2, ABCF1, ABI1, ABRAXAS2, ACACA, ACIN1, ACLY, ACSS2, ADCY6, ADSL, AFDN, AGFG1, AHCTF1, AHNAK, AHNAK2, AKAP1, AKAP11, AKAP17A, AKAP8, AKT1S1, ALKBH5, AMOTL2, AMPD2, ANAPC1, ANK3, ANKIB1, ANKRD17, ANLN, ANP32B, APC, APEH, API5, AR, ARAP1, ARFGEF2, ARFGEF3, ARGLU1, ARHGAP12, ARHGAP27, ARHGAP35, ARHGAP39, ARHGAP5, ARHGEF16, ARHGEF17, ARHGEF2, ARHGEF35, ARID1A, ARID3A, ARID4B, ARL6IP4, ARMCX3, ASAP1, ASMTL, ASPH, ATAD1, ATAD2, ATG4B, ATN1, ATRX, ATXN2, ATXN2L, BABAM1, BAG3, BAG4, BAG6, BAIAP2, BAIAP2L1, BAZ1B, BAZ2A, BCAM, BCKDHA, BCKDK, BCL7C, BCL9, BCL9L, BCLAF1, BICD2, BLOC1S3, BLTP3A, BOD1L1, BOP1, BRAF, BRD2, BRF1, BRIP1, BRWD1, BUD13, BYSL, BZW1, BZW2, C1orf226, C1orf35, C1orf52, C2CD2L, C2CD3, C9orf78, CAAP1, CAD, CALU, CAMSAP1, CAMSAP3, CANX, CAP1, CAPZB, CARHSP1, CARMIL1, CASC3, CASK, CASP7, CASZ1, CBARP, CBX3, CBX5, CCAR2, CCDC12, CCDC120, CCDC137, CCDC25, CCDC6, CCDC85B, CCDC86, CCNH, CCNK, CCNL1, CCNY, CCNYL1, CD2BP2, CDC37, CDC42EP4, CDK1, CDK12, CDK13, CDKN1A, CENPA, CENPB, CEP170B, CERS2, CERS4, CFL1, CFL2, CGN, CHAF1A, CHAF1B, CHAMP1, CHD1, CHD4, CHERP, CHID1, CHLSN, CHMP2B, CHMP3, CHRAC1, CHTF18, CIC, CIRSR, CLCC1, CLEC16A, CLIC6, CLINT1, CLK3, CLN3, CLN6, CLNS1A, CLUH, CNNM3, CNOT12, COG4, COIL, COPB2, CORO7, CPD, CPSF2, CPSF7, CRACDL, CRTC3, CSNK2B, CSRP1, CSTF3, CTNNA1, CTNNA2, CTNNB1, CTNND1, CTPS1, CTPS2, CTR9, CTTN, CTU2, CWC22, CYB561, DAXX, DBN1, DBNL, DCAF6, DCP1A, DDB2, DDX10, DDX17, DDX21, DDX24, DDX41, DDX42, DDX46, DDX5, DDX51, DDX54, DDX55, DENND1A, DHX16, DHX29, DIDO1, DKC1, DLGAP4, DNAJB6, DNAJC21, DNM1L, DNMT1, DNMT3A, DNPH1, DOCK6, DOCK7, DOK7, DPH2, DPM1, DSP, DSTN, DTD1, DTL, DTNA, DTX3L, DYNC1I2, DYNC1LI1, DYNC1LI2, EAF1, EAPP, EBAG9, EDC3, EDC4, EEF1AKMT4, EEF1D, EEF2K, EFTUD2, EIF1AD, EIF2A, EIF2S2, EIF3B, EIF3C, EIF3G, EIF3J, EIF4A3, EIF4B, EIF4EBP1, EIF4EBP2, EIF4ENIF1, EIF4G1, EIF5, EIF5B, EMD, EML4, ENTR1, EPB41L5, EPPK1, EPS15L1, EPS8, EPS8L1, EPS8L2, ERCC5, ERF, ERMP1, ESF1, ESYT1, ESYT2, ETV6, EVI5, EZHIP, FAM120A, FAM133B, FAM174C, FAM199X, FAM76B, FASN, FAT4, FBXO38, FBXW9, FCHO2, FIP1L1, FKBP15, FKBP4, FLNB, FNBP4, FOXA1, FOXK1, FOXK2, FOXO3, FTSJ3, FUNDC1, FXR2, G3BP1, G3BP2, GAB2, GAGE13, GAK, GAPVD1, GATAD2A, GATAD2B, GBF1, GFPT1, GGT6, GIGYF1, GIGYF2, GIPC1, GIT1, GLCCI1, GOLGA4, GOLIM4, GORASP1, GORASP2, GPBP1, GPN1, GRAMD1A, GSE1, GSK3A, GTF2F1, GTF2I, GTF3C3, GTF3C4, GTPBP1, GTPBP4, H1-10, H1-3, H1-4, H1-5, HACD3, HCFC1, HDAC1, HDAC2, HDGF, HDGFL2, HDLBP, HEATR6, HECTD1, HELLS, HERC1, HID1, HIRIP3, HLCS, HMGA1, HMGCS1, HNRNPA1, HNRNPA2B1, HNRNPA3, HNRNPC, HNRNPD, HNRNPH1, HNRNPK, HNRNPU, HNRNPUL1, HNRNPUL2, HOMER3, HOMEZ, HP1BP3, HSF1, HSP90AB1, HSPA1B, HSPB1, HTT, HUWE1, IFT46, IGF2R, ILF3, ILKAP, INF2, INTS1, IRF2BP1, IRF2BP2, IRF2BPL, IRS1, IRX2, IWS1, JMY, JRKL, JUNB, JUND, KAT6A, KCTD15, KDM1A, KDM2A, KDM5A, KHDRBS1, KHSRP, KIAA1143, KIAA1217, KIAA1549L, KIF14, KIF1C, KIF21A, KIF23, KIF4A, KLC2, KLHDC4, KMT2A, KMT2B, KMT2D, KPNA2, KPNA3, KRI1, KRR1, KRT18, KTN1, LAD1, LARP1, LARP1B, LARP4, LARP4B, LARP7, LASP1, LEMD2, LEMD3, LEO1, LIG1, LIG3, LIMA1, LLGL2, LMNA, LMNB1, LMO7, LRCH4, LRWD1, LSM14A, LSR, LUZP1, LYAR, MACROH2A1, MADD, MAGED2, MAP2, MAP2K2, MAP3K1, MAP4, MAPK1, MAPK14, MAPK3, MAPT, MARCKS, MARCKSL1, MARK2, MATR3, MAVS, MAX, MBD2, MCF2L, MCM2, MCM3, MCM4, MDC1, MDN1, MECP2, MED1, MED19, MED24, MEPCE, MFAP1, MGMT, MGRN1, MIA3, MIDEAS, MISP, MKI67, MLF2, MLPH, MORC2, MPHOSPH8, MRE11, MRPS17, MTCL1, MTDH, MTMR4, MTSS2, MUS81, MVD, MYBBP1A, MYCBP2, MYEF2, MYH14, MYH9, MYO18A, NAB2, NANS, NAP1L4, NBAS, NBEAL2, NBN, NCAPG, NCOA3, NCOA5, NCOR2, NDRG3, NEDD4L, NELFA, NELFB, NELFE, NEMF, NF1, NFIA, NFIB, NFIC, NFIX, NHERF1, NHSL3, NIBAN1, NIBAN2, NIFK, NIPBL, NKRF, NKTR, NMD3, NOC2L, NOL8, NOLC1, NONO, NOP56, NOP58, NPM1, NRBP2, NRDC, NSFL1C, NSRP1, NSUN2, NUCKS1, NUCLEOLIN, NUFIP2, NUMA1, NUP153, NUP214, NUP98, OCIAD1, OGFR, OPTN, OSBP, OSBPL11, OSTF1, OTUD5, OTUD7B, OXR1, OXSR1, PA2G4, PABPN1, PACS1, PACS2, PACSIN3, PAGR1, PAK1, PAK2, PAK4, PALLD, PARD3, PATJ, PAXX, PBRM1, PCBP1, PCBP2, PCM1, PCNP, PCYT1A, PDAP1, PDCD4, PDCD5, PDCL, PDHA1, PDLIM2, PDPK1, PDS5A, PDS5B, PEA15, PFDN4, PGAM1, PGAM5, PGR, PGRMC1, PHACTR4, PHF14, PHF2, PHF6, PHF8, PHIP, PHLDB1, PHRF1, PHTF2, PI4K2A, PI4KB, PIEZO1, PKD2, PKN2, PKP3, PKP4, PLCD3, PLCG1, PLEC, PLEKHA6, PLEKHF2, PLS1, PML, PNISR, PNKP, PNN, POLR1D, POLR2M, POLR3E, POP5, PPAN, PPHLN1, PPIG, PPP1R11, PPP1R12A, PPP1R2, PPP6R3, PRAG1, PRCC, PREX1, PRKAA1, PRKAR1A, PRKAR2A, PRKD2, PRKD3, PRKRA, PRMT3, PROSER2, PRP4K, PRPF38A, PRPF38B, PRPF40A, PRPF40B, PRPSAP2, PRR15, PRRC2A, PSEN1, PSIP1, PSMA3, PSMA5, PTBP1, PTDSS1, PTDSS2, PTGES3, PTMA, PTPN12, PUM2, PURB, PUS1, PWP1, PWP2, PYGO2, PYM1, QSER1, RAB11FIP1, RAD18, RAD23B, RAD9A, RAF1, RALBP1, RALGAPA1, RALGAPB, RALGPS2, RALY, RANBP10, RANBP2, RANBP3, RANGAP1, RAPGEF6, RAVER1, RBBP6, RBM10, RBM12, RBM14, RBM15, RBM15B, RBM17, RBM23, RBM25, RBM26, RBM34, RBM39, RBM8A, RBMX, RBMX2, RCC2, RCOR1, RECQL5, REEP4, RELB, REPS1, RETREG2, RETREG3, RFC1, RFFL, RHBDF1, RMDN3, RNF113A, RNF139, RNF14, RNF20, RNH1, RNPEP, RNPS1, ROBO1, ROCK1, RPL22L1, RPL34, RPLP0, RPLP1, RPRD1A, RPRD2, RPS3, RPS3A, RPS6, RPS6KB1, RPTOR, RRAGC, RRAS2, RRBP1, RRN3, RRP12, RRP1B, RRP8, RRP9, RSBN1L, RSF1, RSL1D1, RSRC1, RSRC2, RTKN, RTN3, RTN4, RUBCN, S100A16, S100A9, SAC3D1, SACK1H, SAFB, SAMD4A, SART3, SCAF1, SCAMP3, SCFD1, SCRIB, SDAD1, SDE2, SEC16A, SEC22B, SEC31A, SEC61B, SEC62, SEMA4B, SENP3, SEPTIN2, SEPTIN9, SET, SETD2, SETX, SF1, SF3A3, SF3B2, SFN, SFSWAP, SGPP1, SGTA, SH3BP5L, SHANK2, SHB, SHC1, SHROOM2, SIN3A, SIPA1L1, SIPA1L3, SIRT1, SKIC2, SLBP, SLC20A2, SLC25A46, SLC27A3, SLC35A5, SLC39A7, SLC4A1AP, SLC9A1, SMAD2, SMARCA4, SMARCAD1, SMARCC1, SMARCC2, SMC3, SMC4, SMN1, SNAP23, SNAPC4, SNAPIN, SNIP1, SNRNP70, SNTB1, SNTB2, SNW1, SNX24, SON, SORBS2, SORT1, SP1, SP100, SPAG9, SPG21, SPINDOC, SPIRE1, SPTBN1, SPTBN2, SQSTM1, SRCAP, SREBF1, SRF, SRGAP1, SRP72, SRPK1, SRPRA, SRRM1, SRRM2, SRRT, SRSF1, SRSF10, SRSF6, SRSF9, SSB, SSH3, SSR1, SSR3, SSRP1, STARD10, STAT1, STAT3, STK10, STK11IP, STK3, STK4, STMN1, STRIP1, STRN, STT3B, STUB1, STX12, STX4, STX6, SUDS3, SUGP1, SUMO1, SUV39H1, SUZ12, SVIL, SYAP1, SYNRG, SYTL2, SYTL4, SZRD1, TACC1, TACC3, TANC2, TAOK1, TAOK3, TASOR2, TBC1D10B, TBC1D2, TBC1D2B, TBC1D30, TBC1D5, TBC1D9B, TBX2, TBX6, TCEA1, TCOF1, TERF2, TERF2IP, TEX2, TGS1, THOC1, THOC5, THRAP3, THUMPD1, TJAP1, TJP1, TJP2, TJP3, TK1, TKT, TLE3, TMEM132A, TMEM134, TMEM238, TMEM245, TMEM40, TMEM45B, TMPO, TMX1, TMX2, TNK1, TNRC18, TNS3, TOE1, TOM1, TOM1L1, TOMM20, TOMM70, TOP2A, TOP2B, TOR1AIP1, TP53, TP53BP1, TP53I11, TP53RK, TPD52, TPD52L2, TPI1, TPR, TPX2, TRA2A, TRA2B, TRAFD1, TRERF1, TRIM16, TRIM24, TRIM25, TRIM28, TRIM33, TRIM56, TRIOBP, TRIP10, TRIP12, TRPS1, TSC2, TSC22D4, TSFM, TTF1, TUBA1B, TUBA1C, TUSC1, TVP23B, U2AF2, UBAP2L, UBE2J1, UBE2O, UBE4B, UBL7, UBN2, UBR4, UBR5, UBXN1, UBXN7, UIMC1, ULK1, UNC13D, UNC93B1, UNG, URI1, USP10, USP16, USP20, USP24, USP36, USP39, USP42, USP6NL, USP7, USP8, USP9X, UTP18, UTP20, UTP3, UVSSA, VAMP4, VAPB, VCAN, VCL, VCPIP1, VCX2, VDAC2, VDAC3, VEZT, VIRMA, VPS51, WAC, WAPL, WASHC2A, WASHC2C, WDR26, WDR3, WDR44, WDR55, WDR75, WDR77, WNK1, WRAP53, WRNIP1, WTAP, WWOX, WWP2, XPC, XRCC4, XRN2, YAP1, YBX1, YBX3, YTHDC1, YWHAQ, YWHAZ, ZBTB21, ZBTB3, ZBTB7A, ZC3H13, ZC3H14, ZC3H18, ZC3H4, ZC3HAV1, ZC3HC1, ZCRB1, ZDHHC5, ZFC3H1, ZFP36L2, ZFY, ZFYVE19, ZMYM4, ZMYND8, ZNF185, ZNF217, ZNF280C, ZNF316, ZNF512B, ZNF804B, ZNF830, ZRANB2, ZSWIM8

Column: 41598_2024_56412_MOESM9_ESM.xlsx-Table_S6-Table_S8_KSEA_E2-EtOH_Kinase_table
Genes (134): AKT1, AKT2, ALK, ARAF, ATM, ATR, AURKA, AURKB, BRAF, BUB1, CAMK1, CAMK1G, CAMK2A, CAMK2B, CAMK4, CDC7, CDK1, CDK14, CDK16, CDK19, CDK2, CDK3, CDK4, CDK5, CDK6, CDK7, CDK9, CHEK1, CHEK2, CHUK, CLK1, CLK2, CLK4, CSNK1A1, CSNK2A1, CSNK2A2, DYRK1A, DYRK1B, DYRK2, EEF2K, EIF2AK2, ERBB2, FER, GRK7, GSK3B, GTF2F1, HIPK2, IKBKB, IRAK1, JAK2, LATS1, LIMK1, LIMK2, LMTK2, MAP2K1, MAP2K2, MAP2K3, MAP2K4, MAP2K6, MAP2K7, MAP3K1, MAP3K10, MAP3K2, MAP3K5, MAP3K6, MAP3K7, MAPK1, MAPK10, MAPK11, MAPK12, MAPK13, MAPK14, MAPK15, MAPK3, MAPK6, MAPK7, MAPK8, MAPK9, MAPKAPK2, MARK2, MOK, MTOR, NEK2, NEK6, NME1, NUAK1, NUAK2, PAK1, PAK2, PAK4, PBK, PIM1, PIM2, PIM3, PKM, PKMYT1, PLK1, PLK2, PLK3, PNCK, PRKAA1, PRKAA2, PRKACA, PRKCA, PRKCB, PRKCD, PRKCE, PRKCI, PRKCQ, PRKCZ, PRKD1, PRKD2, PRKDC, PRKG1, PRKG2, RAF1, RET, ROCK1, RPS6KA1, RPS6KA2, RPS6KA3, RPS6KA5, RPS6KB1, RPS6KB2, SGK1, SRC, STK38, STK39, TESK1, TTK, UHMK1, VRK1, WEE1, WNK4

Column: 41598_2024_56412_MOESM12_ESM.xlsx-Sheet1-Unnamed_2
Genes (1430): AAAS, AAK1, ABCC3, ABCF1, ABI2, ABL1, ABL2, ABLIM1, ABLIM2, ABLIM3, ABRAXAS2, ACBD5, ACIN1, ACLY, ACSS2, ACTR8, ADAM22, ADAR, ADCY6, ADD1, ADD3, ADNP, ADRM1, AFDN, AFF4, AGAP1, AGAP3, AGFG1, AHCTF1, AHDC1, AHNAK, AJUBA, AKAP1, AKAP11, AKAP13, AKAP8, AKAP9, AKT1, AKT1S1, AKTIP, ALDOA, ALKBH5, AMBRA1, AMFR, ANK3, ANKHD1, ANKLE2, ANKRD17, ANKRD34A, ANKS1A, ANLN, ANO8, ANP32A, ANXA1, APBB2, APC, APEH, APIP, ARFGAP1, ARFGAP2, ARFGAP3, ARFGEF3, ARFIP1, ARHGAP1, ARHGAP12, ARHGAP17, ARHGAP27, ARHGAP29, ARHGAP35, ARHGAP36, ARHGAP39, ARHGAP5, ARHGAP8, ARHGEF1, ARHGEF11, ARHGEF12, ARHGEF16, ARHGEF17, ARHGEF2, ARHGEF5, ARHGEF7, ARID1A, ARID1B, ARID3A, ARID4B, ARK2N, ARL6IP4, ARL6IP6, ASCC3, ASPSCR1, ASXL2, ATAD1, ATAT1, ATF6, ATF7IP, ATG9A, ATL2, ATN1, ATP7A, ATRX, ATXN1, ATXN2L, ATXN7L3, BABAM1, BAD, BAG3, BAG4, BAG6, BAHD1, BAIAP2, BAIAP2L1, BAZ1B, BCAM, BCAS1, BCL2L12, BCL3, BCL7B, BCL9, BCL9L, BCLAF1, BCR, BEGAIN, BET1L, BLTP1, BNIPL, BOD1L1, BOLA1, BPTF, BRAP, BRCA1, BRD1, BRD2, BRD9, BRIP1, BRPF3, BRWD1, BTBD7, BUB1, BUD13, BYSL, BZW1, C14orf93, C19orf33, C19orf47, C1orf198, C1orf226, C2CD3, C2CD5, C6orf132, CABLES1, CACYBP, CADPS2, CAMK2D, CAMKK2, CAMSAP1, CAMSAP2, CAMSAP3, CARHSP1, CARMIL1, CASC3, CASKIN2, CAST, CASZ1, CBFB, CBLB, CBX3, CBX4, CBY1, CC2D1A, CCAR2, CCDC120, CCDC43, CCDC6, CCDC86, CCDC9, CCM2, CCNY, CCT4, CD44, CDC25C, CDC37, CDC42EP4, CDK1, CDK10, CDK11A, CDK11B, CDK12, CDK13, CDK16, CDK17, CDK18, CDK5RAP2, CDKN1B, CDR2L, CDS2, CDT1, CENPA, CENPC, CENPF, CEP170, CEP170B, CEP192, CEP350, CERS2, CERS4, CERS5, CHAF1A, CHAMP1, CHD1L, CHD2, CHD3, CHD4, CHD7, CHD8, CHERP, CHLSN, CHTF18, CIAPIN1, CIC, CIRSR, CIT, CKMT1A, CLASP1, CLASP2, CLCC1, CLDN3, CLK3, CLK4, CLMN, CLN3, CLUH, CMTR1, CNKSR1, CNOT12, CNOT4, COBLL1, COG7, COIL, COL19A1, COMT, COPB2, COPE, CORO7, CPNE1, CPSF6, CRACD, CRACDL, CRTC2, CSPP1, CTNNA1, CTNNAL1, CTNNBL1, CTNND1, CTNND2, CTPS2, CTR9, CTTN, CTTNBP2NL, CUX1, CYB561, DAB2IP, DAGLB, DAP, DARS1, DAXX, DBI, DBNDD1, DBNL, DCAF10, DCAF15, DCAF5, DCAF8, DCLK1, DCP1A, DCP2, DCTN2, DCTPP1, DDA1, DDX20, DDX23, DDX24, DDX3X, DDX41, DDX42, DDX50, DDX51, DDX54, DDX55, DDX59, DEF6, DENND1A, DENND4C, DENR, DEPTOR, DGCR8, DHX57, DHX9, DIDO1, DIS3L2, DKC1, DLG5, DLGAP5, DNAJC9, DNM1L, DNMT1, DNMT3A, DNPH1, DNTTIP2, DOCK1, DOCK5, DOCK6, DOCK7, DOT1L, DPM1, DPYSL2, DROSHA, DSN1, DSP, DST, DTD1, DTL, DTNBP1, DTWD2, DTX3L, DUSP16, EAF1, EEF1D, EEF2K, EEIG2, EHBP1L1, EHMT2, EI24, EIF2A, EIF2AK3, EIF2B5, EIF3A, EIF3F, EIF4ENIF1, EIF4G1, EIF4G2, EIF4G3, EIF5, EIF5B, ELAVL1, ELF1, EMD, EML1, EML3, EML4, EMSY, ENDOV, ENO1, EP300, EPB41L1, EPB41L4A, EPHA1, EPHA2, EPN2, EPN3, EPRS1, EPS15, EPS15L1, EPS8, EPS8L1, EPS8L2, ERBB2, ERBIN, ERCC5, ERCC6, ERCC6L, ERF, ERMP1, ESCO2, ESRP2, ESS2, ESYT1, ESYT2, ETV3, EVPL, EXOC1, EXOC8, EXOSC7, EXPH5, EZH2, FAM110B, FAM117B, FAM133B, FAM219A, FAM219B, FANCE, FARP1, FARP2, FASN, FBXL20, FBXO4, FBXO42, FBXW9, FCHO2, FGD1, FHIP1B, FHOD1, FILIP1L, FIP1L1, FKBP15, FLAD1, FLCN, FLII, FLNA, FLNB, FNBP1, FNBP1L, FNBP4, FNIP1, FOXA1, FOXJ3, FOXK1, FOXO3, FRK, FRMD4A, FRMD4B, FRMD6, FRYL, FTH1, FTSJ1, FTSJ3, FUBP1, FUNDC1, FUNDC2, FXYD3, FZD6, G6PD, GAB1, GAPDH, GAPVD1, GAS2L1, GAS2L3, GATAD2A, GATAD2B, GBF1, GCLC, GDI2, GFRA1, GGA3, GGNBP2, GIGYF1, GIT1, GLCCI1, GMIP, GNAS, GNG10, GNL1, GOLGA3, GOLGA4, GOLGB1, GOLM2, GORASP2, GPALPP1, GPATCH4, GPATCH8, GPI, GPKOW, GPR137C, GPRASP2, GPRC5A, GPRC5C, GPRIN1, GPS1, GPSM2, GRAMD1A, GRIP1, GRK2, GRWD1, GSK3A, GSK3B, GSR, GTF2I, GTF3C1, GTPBP1, GTPBP4, GTSE1, H1-2, H1-4, H1-5, H4C1, HABP4, HAPSTR1, HARS2, HAT1, HAUS6, HCFC1, HDAC1, HDAC7, HDGF, HDGFL2, HDGFL3, HDLBP, HEBP2, HECW2, HELZ2, HERC1, HIRIP3, HJURP, HLTF, HMCES, HMGA1, HMGB1, HMGXB4, HNRNPA1, HNRNPA2B1, HNRNPA3, HNRNPC, HNRNPH1, HNRNPK, HNRNPM, HNRNPU, HNRNPUL2, HOMER3, HOMEZ, HOXC9, HP1BP3, HS1BP3, HSD17B4, HSF1, HSP90AA1, HSPA4, HSPB1, HSPBP1, HTATSF1, HUWE1, IBTK, ID3, IFT38, IGFBP5, IKZF2, IL6ST, ILF3, ILRUN, IMPDH1, INCENP, ING5, INPP4B, INTS1, IQGAP2, IQSEC2, IRF2BP1, IRF2BP2, IRF2BPL, IRS1, IRS2, ISCU, ITGB4, ITPKB, ITPRID2, ITSN2, IWS1, JCAD, JDP2, JPH1, JUN, JUNB, JUP, KANK1, KANK2, KAT5, KAT6A, KAT7, KAZN, KCTD3, KDM1A, KDM2B, KDM5B, KDM5C, KDM6A, KHDRBS1, KIAA0040, KIAA0319L, KIAA0753, KIAA0930, KIAA1217, KIAA1671, KIF13B, KIF1B, KIF1C, KIF4A, KIFAP3, KLC1, KLC2, KLC3, KLC4, KMT2A, KMT2B, KMT2C, KMT2D, KNOP1, KPNA2, KPNA4, KRABD3, KRT18, KRTCAP3, LAD1, LARP1, LARP4, LARP7, LATS2, LDAF1, LEMD2, LEMD3, LEO1, LIG1, LIG3, LIMA1, LIMCH1, LIMD1, LIN54, LIN9, LLGL2, LMCD1, LMNA, LMNB2, LMO7, LRCH4, LRFN4, LRP2, LRRC41, LRRFIP1, LRRFIP2, LSM1, LSR, LUC7L, LYSMD2, LZTS2, MACF1, MACO1, MACROH2A1, MACROH2A2, MADD, MAGED2, MAGI3, MAP1A, MAP1B, MAP1S, MAP2, MAP3K2, MAP3K20, MAP4, MAP4K3, MAP4K4, MAP7, MAP7D1, MAP7D3, MAP9, MAPK14, MAPK3, MAPK7, MAPT, MARCKS, MARCKSL1, MARK2, MARVELD2, MAST2, MAST4, MASTL, MAVS, MAX, MBD4, MBOAT7, MCM2, MCM3, MCM3AP, MCM4, MCM6, MCMBP, MCRIP1, MDC1, MDM2, MED1, MED13, MED13L, MED24, MEF2A, MELK, MEPCE, MESD, METTL13, METTL3, MFF, MGA, MGRN1, MIA2, MICAL3, MICALL1, MICALL2, MIEF1, MISP, MKI67, MLPH, MME, MON2, MORC2, MOV10, MPHOSPH10, MPHOSPH8, MPP7, MPRIP, MRPS16, MRTFA, MSH6, MSL1, MTA1, MTA3, MTCL1, MTDH, MTFR1L, MTMR12, MTMR3, MTSS2, MTUS1, MTX3, MUC5B, MYBBP1A, MYEF2, MYH10, MYH9, MYO1C, MYO5A, MYO9B, MYOF, MYPN, N4BP3, NAA30, NAB2, NACA, NANS, NAP1L1, NAP1L4, NAV2, NBAS, NBN, NCAM2, NCAPG, NCBP1, NCBP3, NCKAP5L, NCOA3, NCOA5, NCOR1, NCOR2, NDC1, NDE1, NDRG1, NDUFV3, NEDD4L, NEK4, NEK9, NELFA, NELFB, NEURL4, NF1, NFIA, NFIB, NFIC, NFIL3, NFIX, NFKB1, NFX1, NGDN, NHERF1, NHSL1, NHSL3, NIBAN2, NIPBL, NKTR, NMD3, NOC2L, NOL3, NOL4L, NOL8, NONO, NOP56, NOPCHAP1, NPDC1, NPM1, NPY1R, NR2C2, NRBP1, NRDC, NSD1, NSUN5, NUCB1, NUCKS1, NUCLEOLIN, NUF2, NUFIP2, NUMA1, NUMB, NUP107, NUP133, NUP153, NUP188, NUP210, NUP214, NUP35, NUP50, NUP58, NUP88, NUP98, OFD1, OGA, OGFR, OSBP, OSBP2, OSBPL11, OSBPL8, OSTM1, OTUD4, OTUD5, OXR1, PABIR1, PABIR2, PACS1, PACSIN3, PAFAH1B2, PAICS, PAK2, PALLD, PALM, PAPOLG, PARD3, PARN, PARP1, PARP10, PARP4, PARVA, PATL1, PAXIP1, PBXIP1, PCBP1, PCBP2, PCDH1, PCDH7, PCF11, PCK2, PCM1, PCNP, PCNX3, PCYT1A, PDAP1, PDCD5, PDCL3, PDE8A, PDS5B, PDXDC1, PDZD2, PEA15, PEAK1, PEBP1, PELP1, PER2, PER3, PFKFB2, PGR, PGRMC2, PHACTR2, PHACTR4, PHC3, PHF10, PHF12, PHF14, PHF6, PHF8, PHIP, PHKA1, PHKA2, PHLDA2, PHLDB1, PHLDB2, PHRF1, PI4KA, PI4KB, PIEZO1, PIK3C2A, PIP4P1, PITPNM3, PKMYT1, PKN1, PKNOX1, PKP2, PKP4, PLCD3, PLEC, PLEKHA3, PLEKHA5, PLEKHA6, PLEKHA7, PLEKHF2, PLEKHG2, PLEKHG3, PLEKHM2, PLEKHN1, PLIN3, PLP2, PLPP6, PML, PNISR, PNN, PNPLA2, POF1B, POGZ, POLA1, POLR1F, POLR2A, POLR3E, POM121C, POMT2, PPFIA3, PPIG, PPIP5K2, PPM1D, PPP1CA, PPP1CB, PPP1R12A, PPP1R12C, PPP1R13B, PPP1R13L, PPP1R37, PPP1R3D, PPP1R9A, PPP1R9B, PRCC, PRDM2, PRDX6, PREX1, PRICKLE2, PRKAA1, PRKAR1A, PRKAR1B, PRKAR2A, PRKAR2B, PRKD2, PRKRA, PRMT3, PROM2, PROSER1, PROSER2, PRP4K, PRPF38A, PRPF38B, PRPF40B, PRR12, PRR15, PRR5, PRRC2A, PRRC2B, PRRC2C, PRRT3, PSD3, PSEN1, PSMB10, PSMD1, PSMF1, PTK2, PTMS, PTPN12, PTPN13, PTPN14, PTPN2, PTPN3, PUM1, PUM2, PURB, PWP1, PWWP2A, PXN, PXYLP1, PYGO2, PYM1, QSER1, QSOX2, R3HDM1, RAB11FIP1, RAB18, RAB3IP, RABEP1, RABGAP1, RABGGTB, RABL6, RACGAP1, RAD18, RADIL, RAF1, RAI1, RALBP1, RALGAPA1, RALGAPA2, RALGPS2, RALY, RANBP1, RANBP2, RANBP3, RAP1GAP, RAPGEF2, RAPGEF6, RAPH1, RAVER1, RB1, RBBP6, RBBP7, RBBP8, RBFOX2, RBL1, RBL2, RBM10, RBM12, RBM12B, RBM14, RBM15, RBM15B, RBM17, RBM23, RBM27, RBM5, RBM6, RBM7, RCOR3, REEP3, REEP4, RELB, REPS1, REPS2, RETREG3, REXO4, RFC1, RFTN1, RIC8A, RICTOR, RIF1, RING1, RIOK3, RIPK2, RIPK3, RIPOR1, RNASEH2C, RNF113A, RNF169, RNF208, RNF25, RPGR, RPRD1B, RPRD2, RPS3, RPS6, RPS6KA1, RPS6KA3, RPS6KB1, RPS6KB2, RPS6KC1, RPS8, RPTOR, RPUSD2, RRBP1, RRM2, RRP1B, RRP8, RSF1, RSL1D1, RSRC2, RTN4, S100A11, S100A13, S100A16, SACK1B, SACK1G, SACK1H, SAFB2, SAMD4A, SAMD4B, SAMHD1, SAP130, SART1, SASH1, SCAF1, SCAF11, SCAP, SCFD1, SCML2, SCRIB, SDF4, SEC16A, SEC22B, SEC23IP, SEC31A, SERBP1, SETBP1, SETD2, SETD5, SF3A3, SF3B1, SF3B2, SFPQ, SFSWAP, SGO1, SGPP1, SH2D3A, SH3BP1, SH3BP2, SH3BP4, SH3BP5L, SHANK2, SHARPIN, SHROOM2, SHROOM3, SHTN1, SIPA1L1, SIPA1L2, SIPA1L3, SIRT1, SIRT6, SKIC2, SLBP, SLC12A6, SLC12A7, SLC15A4, SLC17A5, SLC20A2, SLC23A2, SLC25A11, SLC26A6, SLC38A1, SLC39A6, SLC44A1, SLC4A10, SLC4A1AP, SLC6A14, SLC7A2, SLC7A6OS, SLC9A1, SLC9A7, SLF2, SLK, SLTM, SLX4, SMAD2, SMAP2, SMARCA4, SMARCAD1, SMARCC2, SMC4, SMG1, SMG9, SMIM1, SMIM13, SMYD3, SND1, SNIP1, SNRK, SNRNP200, SNX16, SNX17, SNX2, SON, SORBS3, SOS1, SOWAHB, SP1, SP100, SP110, SPAG9, SPATA2L, SPATA33, SPECC1, SPECC1L, SPEN, SPHK2, SPIRE1, SPTBN1, SPTBN2, SQSTM1, SRCAP, SRCIN1, SRGAP1, SRGAP2, SRGAP3, SRRM1, SRRM2, SRSF10, SRSF11, SRSF2, SRSF4, SRSF7, SRSF9, SSB, SSH3, SSRP1, STARD10, STARD13, STARD3NL, STAU2, STIM1, STIP1, STK11, STK39, STUB1, STX17, STX1A, STX4, STX7, SUDS3, SUGP2, SULF2, SUN2, SUPT5H, SUPT6H, SVIL, SYDE2, SYMPK, SYNJ2, SYNPO2, SYNRG, SYT7, SYTL2, SYTL5, SYVN1, SZRD1, TAB2, TAB3, TACC2, TACC3, TAF2, TAF7, TALDO1, TANC2, TAOK1, TAOK3, TARS1, TARS3, TASOR2, TAX1BP1, TBC1D10A, TBC1D10B, TBC1D15, TBC1D30, TBC1D5, TBC1D9B, TBX2, TC2N, TCEA1, TCEA3, TCEAL4, TCF12, TCOF1, TERF1, TEX2, TFAP2C, TFIP11, TFPT, THRAP3, THUMPD1, TIAM1, TIMELESS, TJAP1, TJP1, TJP2, TJP3, TKT, TLN2, TMCC3, TMEM131, TMEM134, TMEM184B, TMEM238, TMEM63B, TMEM94, TMF1, TMPO, TMX2, TNIK, TNRC18, TNRC6B, TNS2, TNS3, TOMM20, TOMM22, TOMM70, TOP1, TOP2A, TOP2B, TOPORS, TP53, TP53BP1, TP53BP2, TPD52, TPD52L1, TPD52L2, TPI1, TPMT, TPR, TRA2B, TRAF4, TRAFD1, TRIM16, TRIM28, TRIM3, TRIM56, TRIP10, TRIP12, TRMT1, TRPC6, TRPS1, TRPT1, TRRAP, TSC2, TSLIG2, TTC7A, TTK, TXLNA, U2AF2, UBA1, UBAP1, UBAP2L, UBR4, UBXN7, UGP2, UHRF1, UIMC1, ULK1, UNG, UPF1, URGCP, USF2, USO1, USP10, USP15, USP16, USP24, USP35, USP36, USP39, USP42, USP6NL, UTP11, UTP14A, UTP20, UVRAG, UVSSA, VAMP8, VANGL1, VCL, VCPIP1, VGF, VGLL4, VPS13B, VPS13D, VPS50, WARS1, WBP1, WBP1L, WDR13, WDR20, WDR37, WDR44, WDR62, WDR7, WDR70, WDTC1, WFS1, WIZ, WRAP53, WRNIP1, WWC2, WWC3, XPO4, XRCC1, YAP1, YBX1, YBX3, YJU2B, YTHDC2, YTHDF2, ZBED6, ZBTB1, ZBTB17, ZBTB21, ZBTB3, ZBTB7A, ZC3H11A, ZC3H13, ZC3H14, ZC3H18, ZC3H4, ZC3HAV1, ZC3HC1, ZCCHC17, ZCCHC8, ZDHHC18, ZDHHC23, ZDHHC5, ZFC3H1, ZFHX3, ZFPM1, ZFR, ZFYVE19, ZHX3, ZKSCAN1, ZMYM2, ZMYM4, ZMYND8, ZNF106, ZNF185, ZNF217, ZNF280C, ZNF318, ZNF326, ZNF445, ZNF446, ZNF512B, ZNF516, ZNF609, ZNF638, ZNF639, ZNF641, ZNF654, ZNF668, ZNF687, ZNF768, ZNF830, ZNHIT6, ZNRF2, ZRANB2, ZRSR2, ZYX
